Paper: PMC12448747
Gene lists read by software from the paper's tables and supplementary files (Rummagene). Names were converted to human gene symbols, whatever the organism studied; row order is not kept.

Column: elife-104057-supp5.csv--Table_S1_Individual_guide_sequences_cloned_for_screen_validation
Genes (51): ALG2, ATP6V0A1, CNOT1, CNOT3, COX10, COX6B1, CPOX, CUL1, DTYMK, FASTK, GID8, GRSF1, MAEA, METTL14, METTL21A, METTL3, METTL4, MFN2, MRPL39, NAE1, NDUFA8, NEDD8, OCRL, OGFOD1, PITRM1, PMPCB, RANBP9, RBM27, RMND5A, RPIA, SAE1, SFPQ, SKP2, TARDBP, TMEM192, UBA2, UBA3, UBC, UBE2H, UBE2I, UCHL5, UQCRC2, UQCRQ, UVRAG, VIRMA, WDR26, YTHDF1, YTHDF2, ZC3H13, ZC3H18, ZFYVE26

Column: elife-104057-supp5.csv--Unnamed_1
Genes (8): BLOC1S1, BLOC1S2, BORCS5, BORCS6, BORCS7, BORCS8, KXD1, SNAPIN
